Paper: PMC10865453
Gene lists read by software from the paper's tables and supplementary files (Rummagene). Names were converted to human gene symbols, whatever the organism studied; row order is not kept.

Column: etm-27-03-12395.nxml-Table_I-Ensembl_ID; etm-27-03-12395.nxml-Table_I-Gene_name
Genes (14): MTURN RIMKLB DGKH PRDM2 CDC42SE2 RNF185 MIS12 PEX11B E2F3 TNFSF13B RBFOX2 GPRASP1 ZNF584 NRSN2
